Gene lists read by software from the paper's tables and supplementary files (Rummagene). Names were converted to human gene symbols, whatever the organism studied; row order is not kept.

Genes (238): A4GALT, ABO, ABTB2, ADAMTS2, ADAMTSL4, ADAMTSL5, ADGRB2, ADIPOQ, AGTRAP, AHNAK, AIF1, ANGEL1, ANK1, APBA1, ARHGAP23, ARHGEF11, ARL9, ARSA, ASPM, ATF3, ATP1B1, AVPI1, B4GALNT4, BAMBI, BAX, BBC3, BBLN, BCAR3, BCL2L14, BCR, BMP1, BRPF3, CACNB2, CAMK2N1, CBLC, CBX4, CCR9, CD2, CD28, CD70, CDCP1, CDKN1A, CDO1, CEBPB, CENPB, CENPF, CEP170B, CGN, CGNL1, CHAC1, CHST2, COL15A1, COL4A2, CPNE2, CREM, CRLF2, CSF1, CSTF1, CTBP2, CTNNA1, CYB5R3, CYP1A1, DDIT3, DEPDC7, DGUOK, DHX58, DIP2A, DLGAP5, DLL1, DLX1, DNAH17, DNM1, DPEP1, DUSP4, EBF4, ECHDC3, EEPD1, EFNA2, EFNA5, EFR3B, EIF3L, EIF4EBP1, EML2, ENTPD5, EPAS1, ERBB3, ERN1, ETV6, EVI5L, FAM117A, FAM171A2, FCGR1A, FCRLB, FES, FGL2, FKBP11, FOXF1, FRS3, FRY, FURIN, GAA, GABARAPL1, GAS2, GAS2L1, GAS6, GIMAP8, GJB4, GLB1L, GLCCI1, GNB3, GPC1, GPT, GPT2, GSDMA, H1-3, H2BC15, H2BC3, HAGH, IFITM5, IGFBP4, IGSF3, IL10, IL13RA1, IL2RA, IRAG1, ITGAD, ITGB4, JDP2, KIAA1217, KLF2, KLHDC1, KLHL5, LBH, LGALS12, LGI3, LRP5, LTBP1, MAP2K6, MARCHF8, METTL15, MFSD6, MICAL2, MKI67, MTURN, MYO1F, MYO5B, MYO6, MYOF, NDRG1, NFIX, NGEF, NOXA1, NPAS1, NPHP1, NPM2, NR4A1, NR4A3, NRCAM, NUPR1, OAS1, OLR1, P2RX2, P2RX7, P2RY1, PAQR4, PHLDA1, PHLDA3, PHLDB1, PIDD1, PIF1, PITPNC1, PITPNM2, PLCG1, PLEK, PLSCR3, PLXND1, PNMA1, PPP1R13B, PRR7, PSTPIP2, PTGFRN, PVR, PVRIG, QSOX1, RASIP1, RCBTB2, RDH10, RGS2, RHOB, RHOC, RNASE4, RNASET2, RTN4RL1, RXRA, SACK1H, SBK1, SDC3, SDC4, SDK1, SEPTIN3, SESN2, SH2D3A, SH3PXD2A, SHISA8, SLC16A6, SLC48A1, SOX5, SPHK1, STAG1, TAMALIN, TBC1D8, TCEA3, TEX14, TMEM163, TMEM53, TNFRSF18, TNFSF4, TNNC1, TPH2, TSSK4, TTYH3, TULP3, TXNIP, UNC13A, UST, VASH1, VAT1, VEGFA, VSIG10L, WDR97, WHRN, WIPI1, WNT10B, YPEL3, ZBTB7B, ZDHHC8, ZFP36L2, ZNRF1
Column: Table_2.xlsx-CLBL1_T50vs_CTRL-Unnamed_2

Genes (183): ABCB9, ABHD10, ABTB2, ADAMTS2, ADGRB2, ADIPOQ, AHNAK, AIF1, AMDHD2, ANK1, ATP1B1, ATXN7L1, AVPI1, BAMBI, BAX, BBC3, BBLN, BCAR3, BCL3, BMP1, CAMK2N1, CBX2, CCDC92, CCR9, CD2, CD70, CD86, CDKN1A, CENPB, CENPF, CEP170B, CGN, CGNL1, COL15A1, COL4A2, CPNE2, CREB3L2, CREM, CSF1, CSF2RB, CTBP2, CTNNA1, CYB5R3, CYP1A1, DEPDC7, DHX58, DLGAP5, DLX1, DNM1, DRGX, DUSP4, ECHDC3, EEPD1, EFNA5, EFR3B, EGR4, EML2, ERBB3, EVI5L, FCGR1A, FCRLB, FES, FOXF1, FRY, GABARAPL1, GALNT18, GAS2L1, GAS6, GAS7, GATA4, GDPD5, GIMAP8, GNB3, GPC1, GPSM1, H1-3, H2BC21, HAGH, HHIPL1, HSD11B1L, IFITM5, IGFBP4, IL13RA1, IL2RA, IL4I1, ITGAD, ITGB4, ITIH4, JUN, KCNC3, KCNJ14, KIAA1217, KIRREL1, KLF2, LBH, LGALS12, LGI3, LIF, LMNA, LRP5, LTBP1, MAFF, MAP2K6, MAPKAPK3, MFSD6, MICAL2, MTURN, MYCL, MYO1F, MYO5B, MYO6, NAP1L5, NCKAP5L, NDRG1, NGEF, NIBAN2, NKD1, NOD1, NR4A3, NUPR1, NXN, OAS1, P2RX2, P2RX7, PCDH8, PHLDA3, PIGR, PLCG1, PLEK, PLEKHA4, PLIN3, PLSCR3, PLXND1, PPP1R13B, PPP1R15A, PREX1, PRR7, PTGFRN, PVRIG, QSOX1, RASIP1, RDH10, RGS2, RIN2, RNASE4, RNASET2, RUSC1, RXRA, SACK1H, SDC3, SEMA4A, SEPTIN3, SESN2, SH3PXD2A, SIRPA, SLC48A1, SORT1, SPHK1, STXBP4, TATDN3, TBC1D8, TEX14, TMEM163, TMEM53, TMEM59L, TMEM8B, TNFRSF11A, TNFRSF18, TNFRSF4, TNFSF4, TTYH3, TULP3, TXNIP, UNC13A, VASH1, VAT1, WHRN, WIPI1, WNT10B, ZDHHC8, ZFP36L2, ZMAT3, ZNF275
Column: Table_2.xlsx-CLBL1_T25vs_CTRL-Unnamed_2

Genes (711): AADACL3, ABAT, ABCA1, ABCB9, ABCD1, ABCG1, ABHD3, ABLIM1, ACER2, ADAM23, ADAM9, ADAMTS10, ADAMTS6, ADAMTS7, ADAMTSL4, ADAP2, ADARB1, ADCY9, ADGRB2, ADIG, ADORA2A, AGPAT2, AGRN, AK3, AKAP5, AKAP6, AKT3, ALCAM, ALDH2, AMDHD1, AMIGO2, ANAPC15, ANKRD6, ANKS6, ANXA7, ANXA9, APEX1, APOL5, APPL2, AQP2, ARHGAP18, ARHGAP31, ARHGAP6, ARL4D, ARSG, ART3, ASAH1, ASAP3, ASL, ASPHD2, ATL1, ATOSB, ATP4A, ATP8B1, B3GNT7, B4GALNT1, BACE1, BAG2, BBS2, BBS7, BCAR1, BCAR3, BCAS3, BCL2L14, BIRC3, BLOC1S4, BLVRB, BMAL2, BMF, BMP1, BMPR1A, BPI, BSPRY, BST2, C19orf38, C1RL, C1orf185, C1orf21, C1orf216, C6orf132, CABYR, CACFD1, CACNA1B, CACNB4, CADM4, CALCOCO2, CAMK1, CAPN5, CARD6, CARD8, CASTOR1, CBLN3, CCDC112, CCDC157, CCDC92, CCL2, CCL4, CCNJ, CCR1, CCR10, CD101, CD1B, CD2, CD22, CD244, CD276, CD28, CD300E, CD300LG, CD4, CD40, CD40LG, CD52, CD53, CD68, CD72, CD82, CD9, CDCP1, CDH23, CDK5R1, CDKN1A, CDKN2D, CDYL2, CEMIP2, CENPA, CEP164, CEP170B, CES2, CGN, CGNL1, CHAD, CHST2, CLEC10A, CLIC5, CLIP1, CLMB, CLMN, CLSTN3, CLTCL1, CMPK2, CMTM8, CNN3, COBLL1, COCH, COL15A1, COMMD9, COQ7, CORO2A, CORO6, CPD, CPE, CPNE2, CPNE7, CRABP2, CRH, CRLF3, CRYBG2, CSGALNACT1, CSRP2, CTSF, CTSH, CXCL10, CXCL16, CXCR2, CYS1, CYSTM1, CYTIP, D2HGDH, DACT3, DAGLA, DAPK2, DDIT4, DDR1, DDX51, DENND5A, DEPDC7, DGKG, DHDDS, DHRS1, DHX58, DHX9, DIXDC1, DLG3, DLG5, DNAAF11, DNM1, DNMT3A, DOLK, DOP1B, DPEP1, DRAM1, DSE, DSEL, DST, DTHD1, DTX1, DTX4, DUSP10, DUSP26, DUSP4, DVL1, EARS2, EBF4, ECE1, EEF1AKMT4, EFCC1, EFNA1, EGLN3, EGR2, EGR4, EID1, ELAPOR1, ELL3, ELSPBP1, EML2, EML6, EMP1, ENPP3, EPB41L2, EPHB6, EPN2, EPSTI1, ERBB3, ERN1, ETNK2, ETS1, ETV5, EVI2A, EVI5L, EXOC6B, F11R, F2R, FAHD2A, FAM184B, FAM20C, FAM43A, FASTKD2, FCER1A, FCGR1A, FCRLA, FGD2, FGF21, FGFR3, FGR, FIBCD1, FKBP9, FLNC, FLT1, FLVCR2, FMNL3, FNDC5, FOSB, FOSL2, FPGT, FUCA1, FURIN, FZD4, GAB1, GAB2, GALNT6, GAS6, GAS7, GASK1A, GASK1B, GBP1, GBP6, GCHFR, GDPD5, GJA1, GKAP1, GLA, GLS2, GM2A, GNG3, GNG4, GOLM1, GPAT3, GPR108, GPR141, GPR162, GPR171, GPR176, GPR19, GPRC5B, GPT2, GRAMD1C, GRM4, GRWD1, GSDME, GUCD1, H2AX, HACD4, HCAR2, HDAC5, HERC6, HIVEP3, HLA-DMB, HLA-DOA, HMOX1, HOPX, HPCAL1, HRH1, HRH2, HRH4, HSD17B11, HSPA1L, HVCN1, HYI, ICAM2, ICOSLG, IER5L, IFI27L2, IFI44, IFIT2, IFIT3, IFNAR2, IFNG, IFNLR1, IFT43, IGDCC3, IGSF9, IL10, IL18, IL1R2, IL21R, IL2RA, IL6, INAVA, INHBB, IRAK2, ISG15, ISG20, ITGA3, ITGAD, ITGAE, ITGAL, ITGAM, ITGAV, ITGB5, ITM2C, ITPRIPL1, IZUMO1, JAG2, JAZF1, JUP, KCNJ14, KCNQ1, KCNQ5, KCTD21, KIAA0513, KIAA1614, KIF7, KIFC2, KLF3, KLHL26, KLHL32, KLHL5, KLK6, KREMEN1, L1CAM, LATS2, LBX1, LCT, LDHD, LDLRAP1, LGI3, LHFPL2, LIPN, LMTK1, LRP1, LRP11, LRRC8C, LTB, LTB4R, LTBP1, LZTS2, LZTS3, MACROD1, MACROH2A2, MAN1C1, MANSC4, MAP3K20, MAPK8IP1, MARCKSL1, MATK, MCAM, MCF2L2, MDFIC, MED10, MELTF, MEST, METAP1D, METTL1, MFHAS1, MFSD6, MICAL2, MLF1, MLLT11, MMP19, MPO, MPP2, MRAS, MRPL41, MS4A1, MS4A7, MTARC1, MTCL1, MTSS1, MUC4, MYC, MYCL, MYO5B, MYOF, MYORG, N4BP2L1, N4BP3, NAGK, NCF2, NDRG2, NDST1, NECTIN2, NEFL, NFKBIZ, NHERF2, NHSL2, NIBAN2, NIPAL1, NKD1, NLRP12, NOB1, NOD2, NOL12, NPL, NQO1, NR1H4, NR2C2AP, NR3C2, NR4A1, NRBP2, NSMF, NTF4, NTN4, NTRK1, NUDT16, NYAP1, OAS1, OAS3, OGFRL1, OLFML2B, OLIG2, OPRL1, OPTN, OSBPL6, OTUB2, P2RY12, PAIP2B, PALD1, PAM, PAPSS2, PARD6A, PARP8, PCP4L1, PDCD4, PDE2A, PDE8A, PDGFRB, PDIA5, PDZD2, PFKFB3, PGM5, PHOSPHO1, PILRA, PINK1, PIP5KL1, PITPNM3, PKDCC, PLA2G7, PLAAT4, PLCG1, PLD2, PLD3, PLD4, PLEKHA4, PLEKHG3, PLEKHH1, PLEKHM2, PLK1, PLXDC1, PM20D1, PM20D2, PMP22, POLR1C, POU2F2, PPARA, PPEF2, PPFIA4, PPM1L, PPM1M, PPP1R13B, PPP1R3B, PPP2R2C, PPP6R1, PRKCH, PRKRA, PROK2, PROX2, PRR5L, PRSS22, PRUNE2, PRXL2C, PSAP, PSEN2, PSTPIP2, PTGFRN, PTH1R, PTK7, PTPN13, PTPN22, PTPRE, PTPRJ, PVR, PWP2, PXN, PXYLP1, QSOX1, RAB11FIP5, RAB15, RAB3A, RAB3GAP1, RAB3IP, RAB6B, RAB7B, RAD51B, RAG2, RASGEF1B, RASGRF1, RBMS2, RBP1, RCAN2, RCC1L, RDH13, RGS3, RHBDL3, RIIAD1, RILPL1, RMDN3, RNASE4, RNASEH2A, RNASEH2C, RND1, RNF157, RPGRIP1, RPS6KA2, RRAS, RTN2, RXRA, RYR3, S1PR2, SAMD13, SAMD14, SCAMP5, SCARB2, SCD5, SCEL, SCNN1D, SDCBP2, SDK1, SEC14L2, SEL1L3, SEMA3F, SEMA4C, SEPHS2, SEPTIN11, SERHL2, SERINC4, SERPINA1, SERPINB6, SERPINB9, SERPINE1, SGCA, SGMS2, SGPL1, SH3PXD2A, SH3TC1, SHC4, SHISA4, SLAMF7, SLC16A6, SLC25A29, SLC25A48, SLC35D3, SLC44A2, SLC4A10, SLC4A8, SLC6A8, SLC7A7, SLC9A3, SLIT2, SMYD5, SNAI1, SNX24, SNX29, SOAT2, SOBP, SORL1, SORT1, SPARC, SPECC1, SPRY1, SPRY4, SPSB1, SRCIN1, SRM, SRSF12, ST3GAL2, ST3GAL6, ST6GALNAC2, ST6GALNAC4, STAB1, STAG1, STAG3, STARD10, STBD1, STOM, STON2, STRIP2, STX11, STX3, SUCNR1, SYN3, SYNJ2, SYNPO, SYT17, SYT3, SYTL3, TAL1, TARS3, TBC1D2, TBC1D2B, TCEA3, TCF7L1, TCIRG1, TCN2, TDRD7, TEAD2, TESC, TEX14, TFDP2, TFEB, TGM2, THRA, THSD1, THY1, TIE1, TIFAB, TIPE3, TJP3, TLR5, TMEM140, TMEM14A, TMEM151B, TMEM176A, TMEM176B, TMEM216, TMEM268, TMEM59L, TMEM61, TMEM63A, TMEM86A, TMT1A, TNF, TNFAIP3, TNS2, TRAK1, TREM1, TREX1, TRIM44, TRIP10, TRPC7, TSPAN33, TSR1, TSR2, TTC38, TTC39A, TTLL3, TUBB2B, TUFT1, TULP2, TXNIP, UBA7, UNG, URM1, USP2, VANGL1, VAV2, VSIG10L, VSIR, VSTM4, WDR5B, WHRN, WIPI1, XDH, XYLB, ZBP1, ZC3H12C, ZCCHC12, ZHX3, ZMYND15, ZNF514, ZNF853
Column: Table_4.xlsx-GL1_T50vsCTRL-Unnamed_2

Genes (110): ABCA1, ABCB9, ADAMTS7, ADAMTSL4, ADCY9, ADIG, ALDH2, APOL5, ATP8B1, BPI, C1RL, CAMK1, CARD8, CCR10, CD22, CD276, CD300E, CD53, CD72, CD82, CD9, CORO2A, CRABP2, CRYBG2, CSRP2, CXCL16, D2HGDH, DAPK2, DHX58, DTX4, ELL3, EPB41L2, EPN2, EVI5L, FGD2, FGFR3, FGR, FLT1, FNDC5, GAS6, GAS7, GBP6, GDPD5, GJA1, HDAC5, HPCAL1, HRH1, IER5L, IL18, ITGAD, ITGAV, ITM2C, ITPRIPL1, KLK6, LBX1, LDLRAP1, LMTK1, LTB4R, MAPK8IP1, MATK, MRAS, MUC4, NDRG2, NEFL, NHERF2, NIBAN2, NOD2, NQO1, NR4A1, NUDT16, OPTN, PALD1, PLD2, PLD4, PLEKHG3, PLOD1, POU2F2, PPEF2, PTGFRN, PTPRE, QSOX1, RAG2, RHBDL3, SEC14L2, SEMA3F, SERPINA1, SERPINB6, SERPINB9, SERPINE1, SGCA, SH3TC1, SHISA4, SLAMF7, SNAI1, SORT1, SPARC, SPRY4, SPSB1, STAB1, STBD1, TESC, TFEB, TMEM59L, TNF, TREM1, TRIP10, TUFT1, VAV2, VSIR, WDR5B
Column: Table_4.xlsx-GL1_T25vsCTRL-Unnamed_2

Paper: PMC12920183
